Paper: PMC12507830
Source: Rummagene, which extracts columns of genes from supplementary tables. Genes are given as human symbols even where the study used another organism, and not in the table's order.

Column: fcell-13-1605297.nxml-TABLE_2-miR-146a-3p
Genes (6): CD44 EPS15 H2BC21 HGF NSF PAX6

Column: fcell-13-1605297.nxml-TABLE_2-Unnamed_3
Genes (7): IGF2R IGFBP5 NFIB SEC24D SHROOM2 SNTB2 TGFB2
